Paper: PMC6773216
Gene lists read by software from the paper's tables and supplementary files (Rummagene). Names were converted to human gene symbols, whatever the organism studied; row order is not kept.

Column: pone.0223177.s003.xlsx-S3-Gene_name
Caption: INF_24h, 156 and 404 genes were respectively upregulated and downregulated in INF_36h (Fig 3B; **S3 Table**)  Differentially expressed genes in INF_36h versus INF_24h.(XLSX)  Click here for additional data file
Genes (250): RNF152, B3GNT5, ERCC6L, MCM10, LMO2, COL4A6, PTCH1, SYNDIG1L, MAMSTR, ESYT3, ZBTB8A, GRIN1, TFDP1, CXCL11, LRRC20, BBC3, SRRM4, CSKMT, MT-CO1, CFAP52, TMCC2, SF1, SFR1, CHML, CAPG, MAFF, IFI44L, NUP43, FGF18, EGR2, CORO1A, PMEL, QRFP, EXO1, BRCA2, REL, FHL1, MCM3, HELLS, PAF1, FILIP1L, PDCD1, ITPRIPL1, CDCA7, M1AP, DLX2, CCL5, CD160, FBXO39, FOXJ3, SPICE1, ATAD1, TMEM191C, MARS2, AQP10, ZNF219, ZNF658, LEAP2, RAD1, IFNB1, AIRE, HEATR9, TRHDE, PLEKHG4, CIITA, CDKL4, FBXO5, CABYR, GLP2R, ENKD1, FOXA1, SHD, CCL2, EPHB3, LMTK1, CASZ1, RFWD3, IFNL1, FCER2, IMPG2, LRFN5, MPV17L, CCDC83, KLHL36, MASTL, MYRF, SPHK1, CIART, TPM1, CDSN, PDGFC, GATA3, FAM237A, TULP2, DDN, KBTBD7, COBLL1, KLF4, ZNF180, RIOX1, PRTG, KIAA1614, CLSPN, HOXD1, ARHGAP6, LRP2, GNG11, YWHAZ, LRRC8E, WSB2, CHST2, TMEM178A, BICD1, KIF24, DESI2, DNAJC9, MAP2K6, PLXNB2, BCORL1, KLHL3, BEND6, ISLR2, HPX, TMEM145, PIP5KL1, CEP250, ATP13A3, YPEL3, USP49, USP15, UNG, PDLIM5, SYPL2, CRACD, MT-ATP6, EGR3, CA8, SBK1, PPARGC1B, BLM, PLXDC1, CDC6, MOBP, EFCAB8, TNC, ASB15, DNASE1, NR4A2, APEX2, SESN3, SLC1A6, RCVRN, TEAD1, CNNM1, AKNAD1, AZU1, CXCL10, HAX1, OTP, BACH2, ANKRD37, EVA1C, NPDC1, CEP85, GALNT3, INPP1, CELF3, CFP, DGKK, PPP1R15A, CDON, NR1I2, DLL4, FEN1, WDHD1, ANKRD35, CALHM6, NOS2, DTL, FAM120C, BCL7A, LRRC8D, VCAM1, MSH6, CEP78, ACKR4, RAC1, MTBP, GTF2H4, GP5, FANCC, ANKLE1, TULP1, FIGNL1, PROCA1, DCHS1, RHBDL1, SKOR1, DOC2B, SLC25A12, LPP, REM2, MMS22L, DHRS4, GPR83, IL27, NKX2-2, ADAMTS5, BCAR3, NETO2, PISD, WNT9A, ARHGEF28, CTNNAL1, REXO1, DPPA2, OMG, DDX60, PRPH, TWNK, KAT2B, PGBD5, COL9A2, RGS2, NOTUM, TSPAN5, BEND3, SLC10A5, GPBAR1, XRCC2, AMBN, TMEM116, GOSR2, CHGB, ZNF554, PBX4, UHRF1, BTG2, LRRC34, POLE2, SEC31B, CDC7, CCR7, IFNA1, NUS1, RALGDS, ATP5MC1, CTNND1, CSRNP1, SIPA1L2

Column: pone.0223177.s001.xlsx-Sheet1-Unnamed_1
Caption: GAPDH expression using the 2-ΔΔCT method. The primers used in qRT-PCR were listed in **S1 Table**  Primers used for qRT-PCR experiments.(XLSX)  Click here for additional data file
Genes (5): MX2, FHL1, GAPDH, STAT2, RIGI

Column: pone.0223177.s002.xlsx-S2-Gene_name
Caption: 3,762 DEGs, with 2,660 genes upregulated and 1,102 genes downregulated in INF_24h (Fig 3A; **S2 Table**)  Differentially expressed genes in INF_24h versus NC.(XLSX)  Click here for additional data file
Genes (1554): PARP14, CNP, CDC20B, CHI3L1, PARP3, IL11, SCG2, FCAMR, DRC9, WNK1, GEM, NLRC5, SLC16A7, ADCY4, AHR, ISG20, VPS33A, BUB1, RAB26, KLHL17, TMLHE, WDR64, P2RX7, BTBD3, BRINP3, CXCL11, TDRD7, C1S, FKBP1B, FAM171A2, IFI6, CBX4, IFT46, ZNF638, ZNF483, TET1, OSR1, GPAM, C3, GGT5, POU2F2, SATL1, IL12RB1, SLC13A1, ERMP1, RXRA, DAG1, AMHR2, PHLDA2, ZKSCAN4, NUS1, C3AR1, ESYT2, TRPM8, USH1G, GUCA2B, GTPBP2, SH2B2, ACP6, FAP, ARHGAP28, ST8SIA5, FAR1, SCML4, ENC1, NAP1L3, SETX, VIL1, SNCG, S100A14, EPN3, CDCP1, GLP2R, FMO5, TPM1, TIAM1, TMIGD1, ABCB7, PLSCR1, PGAM2, PROCA1, SRF, ZNF704, NKX3-1, DENND2D, ERCC6L, SERINC5, HOXC6, NINJ1, RLF, NRP1, TAS1R1, ERICH5, PCDH18, KLHL3, FUNDC1, BBC3, CCNO, FAXDC2, TMEM158, RNASE10, IFI44L, SLC27A2, RNF19B, MYOM1, MYL11, GJD3, MAGEE2, RBBP9, WDFY4, WNT5B, NPPB, ATG2B, RGN, FST, CCR1, STMN4, PI4K2B, PWWP3B, MRPS25, CFLAR, SHPRH, OLR1, C1QTNF12, GNG14, MMP16, PSMB10, MSX1, UPP1, PCSK4, FDXACB1, C1QTNF1, ZC3H12D, LYZ, KNOP1, ZBTB21, PXK, CBR4, WSB2, NEK3, GRK7, SLC43A2, CCDC88A, SERPINE1, SCD5, SLC40A1, TSPAN15, LITAF, C1R, IMPG2, LRRC8D, WARS1, MMP24, PBX1, PARP9, SMIM2, RASGRP3, MMP7, ZNF365, DGKD, IL1R1, DRC11, BCL2L14, NTSR1, NUP43, LRRC31, STN1, RBKS, ST8SIA2, NOX4, SLC35C1, MKX, LMTK1, SENP8, HAS3, DUSP1, SLC2A5, OVGP1, M1AP, ACER3, PIK3IP1, TRUB1, CHRAC1, PAX1, HMCN2, CCDC83, GLS, DNAI3, CHI3L2, DNAJB5, MTUS2, CDH10, ASAP1, CD74, MSR1, HNRNPH3, MRLN, SLC28A1, PAQR7, ELP1, NEURL3, DLX5, ALK, TCIRG1, PARL, CD44, NR1I3, PRTG, NKX2-2, CAGE1, PAX5, LHFPL2, GPR62, STKLD1, PACSIN3, PDE6C, ZNF644, ACHE, SLC60A2, TRIM36, SHPK, CHST4, HPS3, NEUROD2, POU3F2, HOXA11, KREMEN2, TRIM2, DGKA, MUC13, CASP9, S100A9, PTCHD3, GLT8D2, MMD2, SNX10, IP6K3, NRG1, COL28A1, GNG11, BMX, B4GALT3, MARCKSL1, INPP1, PMAIP1, CHCHD1, CA5B, OPTN, FOXK2, SLC35E4, PSME4, SLC35G2, ADAMTS5, SERTAD1, MORC3, LIMK2, FAM114A1, CACNA1G, POU2F1, APOE, CLCA4, MRPS6, GPRASP2, CAVIN2, GNB1L, RAB32, MT-ND4L, KCNN4, ANGPTL1, CD302, ROR2, RMDN2, GALR2, MMP28, CLSTN3, CAT, OTP, SDC4, TP53INP1, PRMT9, TXNIP, FZD7, EXD1, SOCS3, IFNB1, PAPLN, COL9A2, QRFP, TMEM225B, RMI1, BRCC3, DNAAF4, CASP1, SMARCA1, VEZT, FLYWCH2, GK, SEMA3A, EPHA7, TLR6, TES, ACSS3, SPRED3, PTPN4, PARP12, LAMA3, ITPRIPL1, GFOD2, RHEBL1, DGKG, CASP10, HEATR9, SLC12A9, VIRMA, SEC31B, HERC6, TP53TG5, LBH, ELOVL6, SPICE1, LGALS8, SGPL1, GFOD1, FAM227B, TAPBP, ZBTB32, WNT3, OSGIN2, AGBL2, SRMS, AZU1, SAMHD1, GPR3, TMEM134, IZUMO1R, TENM3, IL12A, JAKMIP1, CLMP, MYL6, NUB1, MST1R, MC5R, TIAM2, PRM2, BSPRY, PPP4R4, EGR3, NHLH1, SCNN1B, ERC2, SELPLG, DOK2, HGSNAT, ETS1, TIMP3, PHLDA1, CP, ST6GALNAC2, KLF4, ADA2, LCP2, COL15A1, PTP4A2, FCGR1A, CNR1, SZT2, CXCL10, SLC2A6, MAMSTR, PDE7B, CIART, SLC16A1, C4BPB, ANO9, FAM131B, FOXG1, INSR, HSPB8, ISLR, RASAL3, SH3RF1, CTIF, ZSCAN12, TRIM25, CLDN6, KBTBD7, ABCB10, MCRIP2, FHL1, DMAC2, EMP1, SUSD6, WNT5A, ZNF775, USP42, RAB39A, STAC, TMEM144, MSH3, NEDD4L, TOX3, FLRT3, PDE12, CLEC7A, SLC15A3, ITGB8, ZNF658, PIK3AP1, SEMA4B, DGKK, MMP25, ZNF711, PPP1R3C, UBE2F, TBX20, PPTC7, FBN1, OASL, HLX, TXNDC16, UCN3, RBM12B, SHD, CYP26A1, NUMA1, TMOD2, HNRNPM, GCK, SPECC1L, ADAMTS1, ATRN, KHNYN, DDN, LY6G6F, FCSK, GNPDA1, PPP1R18, ADAT3, SPHK1, MAP3K20, FHIP1A, FAM187B, PFKFB2, ZNF710, TRIM21, BCL6, EPSTI1, OXR1, IFNL1, STRC, TXK, RAB29, SLC34A2, CCNB1IP1, PABPC1L, RNH1, SYT17, LUC7L3, TENT5A, MATCAP2, NAMPT, TMCC3, LY75, KCTD12, TGFBI, CDKL2, AP3M2, HOXD10, PA2G4, TEAD1, CHST2, DYNLRB2, ACYP1, DRAXIN, HOXA13, TGFBR1, NOS2, BAG2, LHFPL5, SLC25A41, CFAP100, EVL, SERINC3, DNAH14, KLHL24, GPR156, STK40, CABYR, NAT14, CFP, ARHGAP26, TMEM267, RFX1, HOXD9, PLXDC1, TNFRSF12A, NHS, KCNJ16, PKP4, CCDC88B, RAI1, EHD4, MT-ATP8, LRRN4CL, RPRML, RFX3, TCF25, SOCS1, MYO1G, RTKN, HS6ST1, RALGDS, TRIM72, L3HYPDH, METTL8, RBMS1, PAK5, GPR21, WFDC1, MATN3, LAX1, UAP1L1, KIF6, SHC3, PNPT1, WNT11, TAGLN, SUFU, BCL7A, HSD3B1, IL20, MGAT4C, UBD, IER5, ITGA2, LRFN5, CFH, TNFRSF8, DLX3, ARG1, EFNA1, TRIB3, WDHD1, LY6G6C, HJURP, MYO7B, TXNDC17, PLA2G7, EGLN3, NCOA2, DHRS9, GSTCD, MON1B, PPAT, CEP97, ZNF174, ST6GALNAC1, PARP11, COMMD10, THAP9, PRTN3, RHOQ, IGFBP4, PANK1, ASB15, IL10, PDHX, MEOX2, ACKR4, IFNGR1, FAM76A, GM2A, LRRC34, RND3, CCL5, ABL1, TRIO, FANCC, PELP1, TNFAIP3, BDNF, SWAP70, RSAD2, UBAP2L, NEXMIF, HHLA2, MAPK1IP1L, MED13L, KDM2B, NR1D2, RADIL, SCT, SPTB, ZNF180, GOSR2, SF1, METTL4, TULP2, TNK2, FOXRED2, SEZ6L, ZC3HAV1, SIRT3, IL17RD, TRIM54, RESF1, SH2B3, XIAP, CIITA, FOXP1, TPPP, IFRD1, SRRM4, S100A8, RHBDD1, EIF5A, ADGRB3, ATG4C, MYBPHL, PDZD7, GPR83, VAV3, CIDEB, STAT1, SLC31A1, EIF4E3, ANGPTL2, FLT3, TTC39B, CDC14B, ELOVL1, CBLN3, ZC2HC1C, P2RX1, PDGFD, MSL2, CEP19, TMF1, ATP11A, HUWE1, CASZ1, UNC93B1, CGN, RHOBTB1, GPR152, DUSP6, TRIM38, CAMK2N1, ORAI2, TMEM140, PML, HKDC1, PRRG4, DCHS1, ARHGEF16, RHBDF2, TAP1, ZNF609, SLC25A20, GP5, ARX, CPSF7, STXBP5L, COL3A1, RFX5, BCLAF1, DCLK3, ASXL3, PHF7, NOTCH1, RBPMS2, CEP152, DHCR24, CD99L2, MUC1, ARHGAP24, DNAJB4, STARD4, SFN, GTF2A1L, VCAM1, CALHM6, ZNF787, RCVRN, MOB3C, ATR, GHSR, ALB, YDJC, RLN2, HNMT, SH3YL1, SPTBN5, ASPRV1, PLEKHA7, SLC25A12, PISD, HLF, TLCD4, IL19, UBC, C8G, ERMAP, CORO1A, ZDHHC1, NKAIN3, SRGAP1, NR2F2, GPRC5A, SLC7A11, MKNK2, ANGPTL6, GREM1, PCDH19, PI15, MXD1, TAGAP, AKAP12, MUC12, NCSTN, TULP1, NLRP5, ACTN4, HSPH1, EDEM3, PTPN22, HOXA10, CATSPERB, STAT2, EDF1, SOX17, GUCA1A, MYO15B, GALNT5, RASL10A, SLC6A4, LPAR5, IKZF4, NME5, KCNMA1, ATP8B1, MGAT4A, IL10RA, PGF, TBX10, OPN1SW, APH1B, MEST, BATF2, TMEM170A, FAM120C, TMEM171, ANKRD35, LRP2, ADAMTS9, SIGLEC1, FN3K, STARD9, MPDZ, S100A12, ABCC6, RMND1, HABP2, TEX22, FOXS1, PDPK1, PRSS23, ESR1, MUC4, SLC35F6, POLA2, TOGARAM2, GAS1, OTOP1, DNAI7, OSGIN1, BANK1, FOSL1, DENND2A, UIMC1, ZFAND4, CREBRF, RAB3D, TRHDE, SPOCK1, CAPN12, HSPA6, PLS1, SMTNL1, TMEM86A, ENAH, DYNC2H1, KCNMB4, MTSS1, RICTOR, DDX60, DUSP8, NXNL2, SERPINB2, SH2D4B, SIDT2, BLCAP, ZNF395, EPHB3, PTGFR, DNAJB1, ATP13A3, PTGES3L, LGALS9, SEMA6A, LPP, APOA4, SKOR1, IFITM1, FAM237A, SLC46A3, TUB, DOK1, MACROD2, QRFPR, RND2, EFNA3, AKNAD1, FBXO39, SH3GL3, KLF9, COCH, EPHA2, HMOX1, SESN1, ZNF618, KLHL20, EMCN, FOXE3, MAP3K19, RASGRP2, CMBL, AREG, C4A, KIAA0586, SPATA21, MOBP, PHOX2A, GNA13, PNISR, PAN3, NUDT6, DCX, UPF1, PCDH9, GATA3, TANGO6, FNDC7, PTGIR, GANC, CLDN16, CEBPG, TPRG1, IFIT2, GRIPAP1, HOXC4, AQP1, TGIF2, CCN6, CADM2, RAB38, RAB39B, DMRTA1, MPL, ARSB, PLK3, ANKRD37, CHN2, NMT2, STX16, NEO1, FRZB, BICDL2, PNLDC1, CD274, PLEKHG4B, SLC35F1, TMEM200A, SUV39H2, SLC7A1, PIM1, KPNA7, IFIT1, TMTC4, USP49, EIF2AK2, PIEZO2, MTMR6, TCHHL1, ATF7IP, MPP4, ZBED1, CSGALNACT2, DPPA2, TMEM74B, BICD1, DUOX2, PRSS36, PPA1, FEM1C, SFPQ, ACBD3, IL4R, ABCC2, CLEC2B, TNFRSF11A, BMF, BRD4, MAP6, LGR4, FAM111A, PELO, IL1A, EEF1A2, DBP, YTHDF2, ACSL5, ATP6V1E2, PAF1, TMEM37, MMP20, GNPTAB, NRARP, LRRC23, TBCK, MX2, PLLP, GJB5, NR4A2, DLX2, ANGPT1, ZBTB7C, WNK4, PPP1R3G, MAFK, ANO1, ECM1, DUSP4, PPP2R5A, FZD2, TTC27, NFKBIZ, OAF, RASD1, TRIM14, LRRC8C, TSPAN5, VSIG1, ASPHD2, PER3, ADORA2A, NSD2, ANKRD23, MYH9, SH3BGRL, MTR, RHCG, PROM2, MSH2, ST3GAL2, ATAD1, ANKRD10, NIM1K, ETV7, IRF7, KDR, RAI14, PDLIM5, PDCD1, PITPNC1, THBS1, TNFSF14, FRMD5, SORBS1, PRAG1, AMOT, TNFRSF9, HOXD8, TBC1D8B, SEC14L5, ODF2L, RLBP1, RBM23, ENPP1, LPIN2, FNDC11, ABCD4, SPATA6, IL18, CORO2B, THNSL1, PROSER2, ZNF527, DHRSX, GUCA1B, P4HA3, FAM43A, PIP5KL1, NUDT12, ZNF628, OSBPL9, TLCD2, AGXT2, EGR2, LYL1, STYK1, PRICKLE1, ILDR2, ATP6V1B1, ALOXE3, PTGDR, MECOM, DMPK, HAX1, RUBCNL, PRPH, NPC1L1, ANKS4B, CDK19, AKR1D1, ABCC5, MT-ND4, NR1I2, TNFAIP6, SOX9, PPP1R13B, ARFGAP1, MPV17L, PTCH1, PEX12, SAP30, ABCC9, HCN1, BDH1, KCNJ14, NCCRP1, SAMD11, MMADHC, KLF11, CDHR5, GLI1, TACSTD2, CXCL12, FAM133B, MXD4, SGCB, OAS1, RSPH9, UBE2S, TMEM278, LRRFIP2, MT-ND1, PLCD4, ARHGAP31, ALDH1B1, ETFBKMT, ZNF331, TNP2, DAPK2, PTPN20, RAMP3, RAB3C, STXBP5, TMTC2, TRIM40, CCR7, PDP1, NARS2, CLCA2, BCORL1, LAYN, ARHGEF28, ERAP1, DHRS3, VPS13C, AAGAB, ATF4, GMPR, IGFN1, SFR1, PSME1, RTL5, TTC9, ZNF532, SMCHD1, THRA, RUSC1, PCBP2, SLC46A2, FGG, PRR7, BZW2, WDR19, NCAM1, ABCA4, PAK1, GUCY1B1, CHST1, MXI1, KLHDC7A, TESK2, SMYD2, SEMA6C, CCN2, IL27, POLE2, SNCAIP, LIMCH1, PIP4P2, TENT5C, PGS1, CYBRD1, SAXO4, CBLL1, PANK2, CREB5, EML1, EPHA1, HK3, STPG1, EXTL2, SPNS2, RNF182, KLHL35, SAA2, REXO1, HGF, NAPEPLD, PSMB8, MAP1B, RAB3B, MRM2, DDIT4L, FZD3, SLC25A13, TSG101, TAF1, ARL5B, ADAMTSL1, REL, PRR15, BBS12, ADAMTS17, ETV3, PLPP5, GPHB5, XXYLT1, SP4, TAS2R41, TBC1D1, TGM2, USHBP1, ZNF639, GFRA1, HOXD11, NAGK, CHGB, KITLG, OMG, CLCNKA, RIGI, SLC24A3, R3HCC1L, SAA4, ETS2, PPP3CA, RHBG, MUC5AC, PRKD2, NRGN, CAMK2B, APOH, ADAM19, KLHDC2, DAAM1, CD99, GDPD1, STARD13, TNFRSF1B, GADD45A, SYS1, EML4, WIZ, LRATD1, CRACD, IFNA1, GID4, ARHGAP9, RWDD2B, KIAA1614, HCAR2, HERC4, TLR4, RAD1, ELL, ANKRD66, IKBIP, ST8SIA1, NEIL2, EVI2A, SESN2, PRELID2, ZC3H12C, NFIX, ANPEP, SEPTIN11, CNTRL, CFI, PLEKHM2, MTMR4, ATP11C, FLT4, ZBTB12, CREB3L1, PGLYRP2, MED16, GUCY1A1, FIG4, ZNF70, SMAD9, MGAM2, DNAJC28, EEPD1, CEBPD, PGM2L1, C1QTNF2, KLF14, RPIA, HVCN1, PLVAP, IL22RA1, TRAF6, CASQ1, TLK2, SMG9, RTN4RL1, WDR33, ITGA10, RASEF, DOC2B, CTNND1, MRE11, CISH, ZNF713, LEAP2, BCAR3, MAGED1, TMEM178A, AMBN, TTC14, DLL4, NASP, SERPINC1, NDFIP1, ZBTB5, ESCO2, USP15, UGT8, AIFM1, IFIT3, DDIT4, B3GNT5, APOBEC1, GNRHR, HDC, CSRNP1, TLN2, HYCC2, FBXO28, CPSF4L, PCDH10, TRAK1, CCDC6, NEFH, SGPP2, PITX2, FBXW10B, RTN1, MAGEH1, CLDN8, ISLR2, SAAL1, CNN3, EREG, MTPAP, IRF1, RAB3IL1, CDC42EP3, SLC1A4, ZFP36L1, ZCCHC7, LHFPL3, BTBD18, ABHD18, DMXL2, CTCF, ZFYVE28, LMO7, SMTNL2, NEK10, PHC3, UCP1, ZNFX1, STOML1, CHDH, AQP7, FILIP1L, TMEM236, AQP10, BID, SLFN11, CRABP2, RNF152, GFRA2, SPRN, ERBB3, CACNA2D2, UBE2L6, GSTK1, GIPC2, BIRC3, BMPR2, FLI1, MBNL1, PLXNA4, UTRN, TACR1, USF1, SLC39A10, PRLR, RNASET2, GPR107, SENP7, SOD2, RRAS2, SLC71A2, CDC26, SIPA1L2, SLC9A2, PCGF5, TSPYL4, ZC3H7A, PPM1K, SGMS2, BUB1B, GOLGA7B, EYA1, DNAJB6, DUSP10, MTCP1, JPH2, KRTCAP3, LRRC4C, TIMD4, CD86, TNFSF13B, PTPRZ1, GGN, RAB27B, PILRA, KDM7A, EDN1, ATP5F1E, SACK1C, YWHAZ, AOC2, CD101, ZNF529, COQ8A, EIF4EBP2, CEP78, ALDH8A1, MT-ND2, NADK, GAS7, MTMR8, PPP1R15A, DDB2, STAT4, GUCY2C, S100A16, SYPL2, DUSP19, CASP7, RAD51C, TMEM119, LRCH1, PCLO, FOXE1, PPP1R14C, SPIDR, CLIC3, DHDH, CD83, FEZF1, SH3TC2, AMH, COBLL1, TTLL9, ACOT6, ADAMTS14, FAM20A, SEC31A, LRRTM2, SPDEF, NYX, RGS2, PUS7L, LURAP1, SOWAHB, GSC2, STAU2, LRRC20, PRSS48, IL15, ZNF182, GPR161, SLC1A2, HOXB7, TRNP1, MATN4, HOXC13, AMPD1, CYLD, ENPP2, ANK2, SCARB2, ADGRV1, CCDC107, FZD1, MMP1, DNAH9, NT5C3A, NR1H4, NEMP2, SMG1, DUOXA2, C2, LMO2, ADAMTS15, KIAA1549L, MERTK, XKR9, PTGS2, RSPH14, HTR1A, RPL23A, CDK5R1, ZNF260, PBX4, LGR5, STAG3, FYB1, MAFF, ZNF503, ARHGAP8, TBC1D30, WNT9A, SCML2, TSSK4, ESR2, ERBIN, GPR35, ZDHHC18, CTDSPL, SEMA7A, SP9, ZBTB3, GJC1, TBX18, FOXD1, SEMA4C, NPDC1, ARID2, ZNF438, SRGAP3, FBXW7, SH3PXD2A, PAPOLA, TRIL, NSFL1C, CCL2, TMEM220, FAM217B, ECT2L, STOML3, AKAP5, LPGAT1, LIPM, CMPK2, TBC1D32, PALLD, DOT1L, SIX4, REM2, EGR1, RCAN3, TRIB2, GBP1, A3GALT2, PLAC8L1, AEN, SLC13A2, ARAP2, SLC39A2, FIBCD1, CHML, PLAC9, PRR16, NELL1, PLAUR, LRFN1, WDR26, SMYD4, SYNDIG1L, TMEFF2, PCMTD2, EFCAB8, PAIP2B, SLC6A9, PNPLA8, NR4A3, BNIP3L, EPB41L2, PMEL, ARC, SMAP2, CCDC39, TUBA1A, MCC, DEPDC7, CARD11, RASL11B, OPHN1, ETV6, TMOD1, ZFAND2A, MGAM, KCTD13, EVI2B, ESRP2, DOLK, GPBAR1, PHC2, NFIL3, SRD5A1, EPS8, GXYLT1
